Gene lists read by software from the paper's tables and supplementary files (Rummagene). Names were converted to human gene symbols, whatever the organism studied; row order is not kept.

Genes (15): HSPD1 MKKS CCT6B CCT7 TCP1 BBS10 CCT8L2 CCT6A CCT5 CCT8 CCT3 CCT4 CCT2 BBS12 PIKFYVE
Column: fmolb-03-00084.nxml--Name
Caption: including canonical and non-canonical family members, have been identified in the human genome (Table **1**)  The human hsp60-cct gene extended familyaCCT1CCT2CCT3CCT4CCT5CCT6ACCT6BCCT7CCT8CCT8L1CCT8L2MKKSBBS10BBS12HSPD1PIKFYVE

Paper: PMC5220055
